Paper: PMC12086378
Source: Rummagene, which extracts columns of genes from supplementary tables. Genes are given as human symbols even where the study used another organism, and not in the table's order.

Column: MCO2-6-e70220-s001.xlsx-TargetScan7-Detailed_information_of_the_validated_target_genes_of_hsa-miR-497-5p_predicted_by_TargetScan
Genes (1138): ZNRF3, PPP2R5C, TRAK1, SLC12A2, RUBCN, CHPT1, TNRC6B, NDP, PAX7, KMT2A, PTPRR, HSPE1-MOB4, NUP210, POLR3F, EXOC5, SNX1, MED1, ATP1B4, COP1, SOS2, HOXC8, BMPR1A, FRS2, SMURF2, PIAS1, SYDE1, ADNP2, BPIFA1, CDCA4, LUZP1, PDK4, PODXL, MIDEAS, SMAD7, ZNF449, CCDC6, ATXN2, PIP4P2, ZMAT3, DCAF5, GLUD1, CAMSAP1, STXBP1, CHORDC1, SLC9A6, PCDHA7, NBR1, ELL, GALNT7, ANLN, SOX5, DIAPH1, FAM135A, AQP11, DCUN1D5, PRSS12, CDV3, RRAGA, RBM12, SLC36A1, ZNF622, MYO5A, TAF15, XPO7, YRDC, AKT3, SLC4A4, WNT7A, NFATC3, ESRRA, CAPN6, KIF1C, ETNK1, RNF144B, YWHAQ, LRIG1, ABCG4, CDK5R1, SORT1, ARHGDIA, NAA25, HOXA10, ALOX12, HSPG2, ESRP2, RAP2C, PEDS1-UBE2V1, WNT2B, IKBKB, KIF21A, ZFHX3, SHOC2, RPRD2, STRN, SCN8A, ATG13, FZD6, ITGA2, WAPL, FAT3, LMAN2L, ZSWIM3, MYLK, TBL1XR1, EML6, LIPE, UBR3, GCC2, EPB41L1, UNC5B, NFIC, ARHGAP42, ERC2, HNRNPA2B1, ARRDC4, SEL1L3, HDGF, AMOT, PEX13, CREBL2, EN2, PPP2R1B, RELT, PPP1R11, PHF21A, SEMA6D, DNAJA2, CMPK1, DLGAP2, SALL4, PRKG1, FOXO1, PWWP2B, ZNF532, ZNF362, PGM2L1, TGFBR3, RPS6KA6, PIP4K2C, NYNRIN, TMEM250, ARPP19, TXNIP, TTL, NXPH1, UBE4A, SMYD5, TNFSF13B, CTIF, LIN28A, SETD1B, MGAT4A, BTF3, PIM1, DYNC1LI2, MN1, TM7SF3, BTAF1, KATNB1, ANGEL1, DLL4, MAFK, FKBP1A, ATXN7L1, MSL1, PCDHA5, YIPF6, NMNAT2, SESN1, MYLK4, LPP, SIRT4, MCF2L, WBP11, HTR4, PHC3, E2F7, RBMS1, DYRK2, CNN1, SH2D2A, SRSF11, HIPK2, MAP3K21, PDCD6IP, PLPP3, LRP6, MYT1L, SLC20A2, CCDC28A, RECK, KDSR, CAB39, TACC1, FAM110C, PLRG1, MBNL2, BTRC, HSPA4L, FAM91A1, CBX2, ESRP1, KLHDC8B, WNT4, VMA21, MINDY2, TSC1, SYPL1, AHNAK2, SUCO, PCM1, CCNJL, NLGN1, FBXO33, TSPYL2, SMAD3, LITAF, ELL2, IL2RB, CTDSPL, ZHX3, UNC13A, MKNK1, ATG9A, STRADB, ZNF518B, CNKSR2, EIF5A2, SUPT16H, EYA4, CRIM1, LRRN3, DRP2, CERT1, GRB10, VPS37C, HAS2, CCDC85C, PITPNA, POM121C, NFRKB, EIF3A, IRAK2, EDAR, TCF3, PCDHAC2, USP12, PURA, DLL1, GHR, KIF5C, GLCE, ARL3, BCL9L, SEMA3D, DOLPP1, LIMS1, CHD5, TMEM135, CHRNE, SAMD4A, PLEKHA5, FGFR1, KCTD8, LATS2, U2SURP, UBL3, OCRL, GRIN1, PAFAH1B2, PIP4P1, IL1RAPL1, MIGA1, TMEM248, PPFIA3, SALL3, SGK1, AXIN2, PHLPP2, MAPK1IP1L, FMNL3, CPD, EDA, PLXNA4, KCNAB1, HAPSTR1, UNC80, PCDHA10, NKD1, AREL1, SYT4, VPS4A, TMEM178B, GNA12, NUAK1, WDR82, CARM1, CUL2, ZCCHC2, MAP3K4, SVEP1, AFF4, PELI2, RNF111, RICTOR, ENTREP3, RIPOR2, FURIN, SUSD6, LRP1B, BACH2, ABI2, SYT10, CDC27, CSRNP1, USP31, ELMO2, NDOR1, WNK3, RLIM, EGLN2, RNF213, ATP7A, CHAC1, KCNQ5, EZH1, SYNJ1, IRF2BPL, RASSF8, ITGA10, PSKH1, SYS1, PRPF38A, MOCS1, RAD23B, FRYL, RYBP, PSMD7, NXPE3, PIEZO1, ZER1, AVL9, CERS1, KIF1B, PHACTR2, BCL2, FGF7, BZW1, ATP13A3, HPSE2, MON1B, WWC1, SPOCK3, POP4, ADRB2, OTUD4, PRKAR2A, CHP1, MTMR3, RS1, C1QL3, STXBP3, DENND6A, PTHLH, PPM1D, SRPK1, GAN, IPPK, RREB1, CD163, BHLHE41, FBXO27, CDC42EP2, SLC43A1, PPM1A, STRBP, ATG14, GTPBP1, RHOBTB2, TRIP10, POU2F1, USP15, TXLNG, SPAG7, IPO7, TRAM1, YOD1, PIK3C2A, AGPAT3, PEX5, KHNYN, NRN1, APLN, SYNRG, ZNF423, LRIG2, M6PR, PLCD1, ZNRF2, ARHGAP35, NSG1, BAZ2A, SETD3, LAMTOR3, BAG4, IL10RA, USP19, C1orf21, CCDC178, RNF125, UBE2J1, SPRED1, KANK1, TGIF2, APP, COBLL1, SESN2, FAM81A, TRIM66, ZBTB33, RAB11FIP2, CLDN2, DDX54, ARFGAP2, INSR, TAB3, DSEL, AKAP11, RAB10, SPRYD3, DYRK1B, ARL10, ALX4, NECTIN1, ZYX, CALM1, BCR, SSR1, AMIGO3, ZNF654, DCUN1D4, SRP72, COL24A1, PI4KB, TLCD2, PTPRD, FAM199X, COL12A1, AGO1, CLCN5, RPS6KA3, TBPL1, PCDHA2, THUMPD1, PUF60, AP2A1, LCOR, NPAS3, TOMM20, ADGRL1, ATP2B2, CDX2, MAP4, SH3BGRL2, FGF2, AMMECR1L, IGF1, ARHGAP20, CHD2, FRY, CPEB3, STK38, SKI, SPTLC1, HPCAL4, SLC5A3, LRRK1, UBE2V1, CAMKV, HEPHL1, FGF9, DNAJB4, PSME3, SLC39A9, NAPEPLD, TRANK1, RGMA, ZBTB10, SIDT2, VAPB, FOXP2, PANK1, IRS1, EVI5, GOLT1B, PIM3, ATF7IP2, CRAMP1, SPSB4, DZIP1, SKIL, MAP3K9, C2orf72, IP6K1, MIPOL1, RTN4, FNDC3B, LMTK1, SH3GL2, CHEK1, WWP1, PCDHA3, INPP5J, MAP2K3, EPHA1, ONECUT2, DHTKD1, NRARP, GALNT13, ERG28, PNPLA6, PAFAH1B1, YTHDC1, FBXL20, CREBRF, FKBP5, HMGA1, KATNAL1, USP25, NOS1, HOXA3, CFAP45, TMEM74B, TMC7, PRKCD, KCNJ2, ZFHX4, PI4K2B, FOSL1, B4GALT1, CALU, HECTD1, PISD, AEBP2, MBD1, DEDD, TRAF3, PAK2, PCDHA4, TAF7L, VAV2, RANBP3, BCL2L2, ABCF1, SLC41A2, GIGYF1, BPTF, FUBP1, CACUL1, TMEM170B, SOCS6, KMT2D, RAPGEF1, RNF138, MAP2K1, MAMSTR, COPS7B, ANKS1A, KSR1, DCP1A, ZNF652, NUP50, TMEM121B, STK33, GIT1, JARID2, PLXNA2, EYA1, DYNC1I1, STYX, RAB4B, ENAH, SLC2A3, ZBTB44, RSPO3, CYLD, KCTD1, CNNM2, ANKRD33B, RIMKLB, CCNT2, SEC24A, DCAF10, ANKRD34A, LAMC1, ALAD, KPNA1, PAG1, ZC3H12B, OTOGL, KRTAP4-4, PCDHA8, RASSF5, EMX1, PDAP1, NOTCH2, PAQR3, MEOX2, ST8SIA3, CHD7, GABARAPL1, TMEM154, SRPRA, ZNF367, CRACR2B, AMER1, EIF4B, GRM7, EPHA7, CX3CL1, PDCD4, HOXC11, WNT3A, ZNF609, NISCH, RCOR3, DCAF7, KLHL15, FOXK1, SEMA3A, SMAD5, JPH1, FNIP2, SLC9A8, FERMT2, RAPGEF2, KBTBD2, PCDHA12, MAP7, HIGD1A, TLK1, CRKL, SMURF1, ZMYM2, FASN, TET3, CDC14A, MARCHF4, CD164, CLSPN, SWAP70, PPM1H, UBE2Q1, ANKRD13B, NCOR2, CDC42SE2, PLPP1, HMBOX1, KCNC4, SPTBN2, NOL4L, GSE1, LRP2, ACTR1A, ADAMTS18, MOB3B, PABIR2, KDR, CASK, IGF1R, CYP26B1, UBE4B, PPT2, TBC1D9, MNT, GRAMD2B, NFS1, MRAS, RORA, CNIH3, CDC23, GPR153, ETV1, SCOC, TSC22D3, ARMC5, CACNB1, RNF183, CNTNAP1, CEP85L, ZNF436, RNF24, TSC22D2, SBNO1, CACNA1E, FBXO21, MIB1, RIC8A, XPR1, GPN1, GATA4, ATXN7L2, NUFIP2, SMPD1, FLT3, CD69, PHLDA3, PCDHA11, ASH1L, ADGRL2, SLC35A4, XPO4, SCN4B, RAB9B, AMOTL1, SUMO3, CDK12, PHF19, DENND2C, PPP6R3, IST1, IPO9, C8orf58, PEDS1, PDK3, CHD6, UBN2, CC2D1B, SLC4A7, DDX3X, CLASP1, BCL7A, PRRC2C, EIF4E, CCND3, RAB11FIP5, SETD6, CRTC3, SOBP, RAB3D, ERLIN2, AKAP12, PID1, ZBTB43, KIF23, FGF18, PLA2G15, PHF20, CHD9, UBFD1, ABTB2, CAPRIN1, PCDHA13, TMEM87A, SPEN, CLUH, ELK4, TLL1, ZBTB9, CASR, HMGA2, AHCYL2, TSPAN5, SOWAHC, MINK1, JADE2, BTG2, NFE2L1, PTCH1, STOX2, PRDM4, MYO1C, PDCD11, ZNF697, ANO3, BSDC1, RFLNB, UBQLNL, KPNA3, VAT1, LRRC58, ELMOD1, FBXW7, CBFA2T3, TMEM255A, SENP5, FNTA, CD2AP, RNF43, TNFAIP1, CDS2, RIMS3, MYB, SELENOI, RAF1, LARGE2, KLHL18, MLLT6, SYDE2, SNRK, CIAPIN1, ZC2HC1A, PDPR, SLITRK6, ZKSCAN1, ACVR2A, BORCS6, TYRO3, RFWD3, SHROOM4, KIF5A, ASB7, SLITRK1, ASPNAT, ESRRG, SLC25A22, QKI, PLEKHH1, CCND2, KCNK15, ZNF275, C11orf68, SLC22A17, VEGFA, NAA15, MTMR4, SIAH1, PCMT1, PNRC2, PKDCC, EFNB2, NAV1, FHDC1, YWHAH, PHKA1, BFAR, FBXO10, PPFIA2, TEX19, RBBP6, SCN3A, CNOT6L, PHIP, ANKIB1, DESI1, ZCCHC3, EXOC3L2, KLC2, GABPA, LHFPL4, KRAS, VTI1A, UBAP1, VAMP7, ARL2, EIF2B5, GATAD2A, CCDC88C, FHIP2A, PLEKHA1, RTL3, UHMK1, FADS6, RARB, CCN4, USP3, GPC6, PPM1E, CLCN4, AGO4, PAK5, DIXDC1, SLC39A10, RBM24, BDNF, ATXN7L3B, PBX3, ARL5B, TLE4, PCDH17, ADORA2A, USP14, PABIR1, PTGR3, OMG, DHDDS, PURB, CDC25B, CTNNBIP1, IRF2BP1, HELZ, A1CF, ZNF629, PLSCR4, OGT, TRABD2B, NR2C2, MYADM, CLOCK, IGF2R, TBP, GABRE, TMEM87B, SLC7A1, SLC2A14, SYT3, PTPRM, NEBL, GALNT1, FYRD1, MYBL1, MAP3K3, LSM11, RELN, SIK1, EGLN1, HNRNPA1, EPB41L4B, PIK3R1, SPRY3, SPRY4, TUBA1A, FBXO17, DPY19L4, ISOC1, KMT2C, PTPN3, E2F3, RSBN1, TFAP2D, SESTD1, ARMH3, PTH, LURAP1, ANKRD40, SALL1, DMTF1, CLDN12, KCNN4, TSPAN9, GPR63, CPEB2, CGNL1, UQCC1, PRKAB2, KIAA1549, PDLIM5, SOX6, SLC35G1, CDK17, ATXN7L3, SLC24A3, LRRFIP2, FZD4, MED26, CTDSP2, PRR11, TFCP2L1, WEE1, PMM1, SUZ12, ZDHHC14, ZBTB46, GLS2, ADAMTS3, ENTPD7, HTR2A, RETREG2, ZBTB39, TXN2, RIC1, GORASP2, DCTN5, PRELP, ISLR, NAPG, ZHX1, GNA13, PLXNB1, GAREM1, OTX1, ZC3H6, ARHGAP26, YAP1, HMGXB4, TEAD1, PLAGL1, UNG, GOLGA1, SIX6, TRIP11, AMMECR1, ACSBG1, ARHGAP5, PCDHA6, WDTC1, GSKIP, SLC4A8, HCN1, CSDE1, CAPZA2, HECTD4, FAM133B, VAMP8, PDIK1L, LDLRAD4, ZBTB34, PLAG1, ZNF831, ARPP21, PCDHAC1, PPP1R3F, MMP24, SLC6A4, DLST, SYNDIG1, GNAI3, UBXN10, CDC37L1, KCNE4, RUNX1T1, SMIM13, TMCC1, TCAIM, SNX33, SERBP1, NCS1, USP42, KCNK10, COPS2, EMC4, DICER1, ATP6V1B2, SCAI, AK4, N4BP1, CNIH2, PPIL4, CASKIN1, CCNE1, CADM1, SIPA1L2, PPIF, WDR47, BACE1, ACSL4, CHIC1, BTLA, TBC1D20, CSRNP2, RNF217, CARD10, SYTL2, ATXN1L, TMEM100, LRRC15, ACTR2, G0S2, FCHSD2, DENND4A, ABL2, IHH, ARMCX2, CBX5, TENM2, TASP1, SHROOM3, MAP1A, BAG5, NRP2, NHLRC2, CCNYL1, SEMA5B, MTFR1L, RUBCNL, CXCL10, LURAP1L, RAB9A, SEH1L, TNPO1, IDH3A, PTPRJ, SINHCAF, GPATCH8, ACOX1, PARD6B, FAT4, PDIA6, RASGEF1B, SLC7A2, TAOK1, ADAMTS5, VAMP1, TTC14, CCND1, ZC3H11A, PAPPA, ADAMTSL3, DNAJC16, G2E3, UCP2, TVP23B, CBX4, PCDHA1, SNCG, MOB4, PAX2, CSMD1, MARCHF5, FSD1, PNISR, NF1, KIF3B, WASL, STX17, LMO7, POU3F2, WIPI2, PPP6C, SNX16, GSTCD, SEPTIN11, STXBP5, PAM, RBM6, EXTL3, CD28, FGF1, KPNA4, ACVR2B, CDC25A, DDX3Y, PPP2R1A, C2orf42, PCGF5, CDK6, ADGRA2, PCDHA9
